Paper: PMC3685483
Source: Rummagene, which extracts columns of genes from supplementary tables. Genes are given as human symbols even where the study used another organism, and not in the table's order.

Column: v1.xml-Table_1-Gene_locus
Genes (18): FIG4, TRPV4, FGD4, DNM2, SEPTIN9, LITAF, GDAP1, MPZ, MFN2, YARS1, MTMR2, LMNA, GJB1, SBF2, NEFL, EGR2, NDRG1, CTDP1
